Source: Rummagene, which extracts columns of genes from supplementary tables. Genes are given as human symbols even where the study used another organism, and not in the table's order.

Genes (282): ABO, ADCYAP1, AGR3, AHR, AHSP, ALAS2, AMDHD2, ANXA1, APLN, ARL5B, ATF3, ATXN7, B3GNT5, BAX, BBIP1, BCL10, BDKRB2, BHLHE40, BLID, BLTP3A, BMP2, BRMS1, BSDC1, BTG2, C10orf67, C11orf96, C1GALT1, C1QTNF7, C2CD4B, CACNB1, CAD, CCDC142, CCDC32, CCN1, CCN2, CD69, CD83, CD9, CDC123, CDC25B, CDC50B, CDKN1A, CDON, CENPQ, CFAP20, CFD, CHFR, CHMP1B, CHRNA1, CIMAP1C, CIT, CLN3, CNTF, COL10A1, CRIP1, CSF3, CTSV, CXADR, CXCL3, CYSTM1, DNAJB4, DOCK4, DUSP1, DUSP10, DUSP12, DUSP2, DUSP26, DUSP5, DUX4, DYRK3, EDRF1, EGF, EGR1, EGR2, EGR3, EML3, EMP1, EPHA2, ERBB3, ERRFI1, FAH, FBN3, FBXW5, FCMR, FOSB, FOXA2, FRAT2, GADD45B, GALC, GCFC2, GJA1, GPR183, GRAMD2B, HBA1, HBA2, HBB, HBD, HBEGF, HBG1, HBG2, HLA-G, HNRNPLL, HOMER1, IDS, IL20RA, IL6, IMPDH1, INHBA, IP6K2, IRF6, JMJD1C, JUNB, JUND, KBTBD2, KBTBD4, KLF10, KLF11, KLF5, KLHL15, KRT17, KRT6B, KRT6C, LDLR, LGALS9C, LMNA, LPIN1, MAD1L1, MAGOH, MAML2, MAPK6, MBNL1, MCTS2, MED26, MED8, MET, METTL27, MGAT4B, MIDN, MLF1, MPZL3, MSANTD4, MUC13, MUC15, MYADM, MYC, MYO1E, NAA10, NAF1, NAIP, NHSL1, NOB1, NPEPPS, NPM3, NR4A1, NR4A2, NR4A3, NT5DC2, OSGIN2, OTUD1, P2RY1, PANK4, PARD6B, PBOV1, PELI1, PGPEP1, PLAAT4, POGLUT1, POLH, POLM, PPP1R10, PPP1R15A, PPP1R15B, PRELID3A, PRR15L, PRXL2B, PSMC5, PSTPIP1, PSTPIP2, PTGS2, PTP4A1, PTPN18, RABGGTB, RARRES2, RASGEF1B, RBM45, RELL2, RHBDD3, RIPOR3, RND3, RNF122, RNF213, RORB, RPS19BP1, RPS6KA4, RRAD, RTCA, SARAF, SAYSD1, SDHAF1, SELE, SEMA3E, SERPINB2, SERPINB5, SERPIND1, SERTAD1, SERTAD3, SGK2, SH3BP2, SHMT2, SLC12A9, SLC24A4, SLC25A33, SLC25A38, SLC35G6, SLC41A1, SLC4A1, SLC7A6OS, SMAD3, SMARCD3, SMG5, SMG9, SNAPC3, SNCA, SNF8, SOCS2, SOCS3, SPATA20, SPDL1, SPTY2D1, SRF, STEAP4, SUN1, SURF6, TACSTD2, TARS3, TATDN1, TBC1D24, TC2N, TCP11L2, TELO2, TENT5C, TES, TFAP2C, TIGD1, TIMM13, TMEM106A, TMEM255A, TMX4, TOPBP1, TP53I3, TP53INP2, TRIB1, TRIL, TRIM52, TRIM65, TSC22D2, TSPYL1, TTL, TUBA1A, TXLNB, UAP1L1, USP35, VIPAS39, VMP1, VPS37B, WDR5, WEE1, WSB1, YPEL5, ZBTB21, ZC3H12A, ZFP36, ZFP36L1, ZFP36L2, ZKSCAN4, ZNF101, ZNF165, ZNF451, ZNF707, ZNF785, ZSCAN12, ZSCAN20
Column: DataSheet_1.docx-0-Genes
Caption: compared with controls cores ( Table 2 , Figure 3C ) (GSEA data analysis, **Table E3**)  Click here for additional data file

Genes (286): AACS, AADAC, ABCA13, ABCB6, ABO, ADCYAP1, ADD3, ADH7, AK9, ALAS2, ALDH1A1, ALDH3A1, ALDH5A1, ALOX15, AMN1, ARG1, ATP13A3, ATP9A, B3GNT3, B3GNT6, BBIP1, BCAS1, BCL7A, BDKRB2, BIK, BMPR1B, BORCS7, BPIFB1, C10orf67, CACNB1, CAPS2, CCDC146, CCDC17, CCDC32, CCDC66, CCDC74A, CCL22, CCL28, CCN1, CCN2, CD24, CD27, CD53, CD69, CD79A, CDC20B, CDHR4, CDON, CEACAM5, CFAP210, CFD, CHAD, CHFR, CHGA, CHL1, CHMP1B, CHRNA1, CIMAP1C, CLCN3, CLDN10, CLDN3, CNTD1, CNTF, COL10A1, COL17A1, CRACD, CRIP1, CTSV, CXCL6, CXCR5, CXXC4, CYGB, DAPL1, DDR1, DEFA3, DEFA4, DERL3, DHRS9, DNALI1, DRC9, DSEL, DZIP3, EEIG1, EFCAB10, EGF, EGFLAM, EGR3, EPHX1, ERN2, EYA2, EYA4, FAM174A, FANK1, FCMR, FGGY, FHL2, FNDC1, FRZB, FUT6, FUT8, FUZ, GABRP, GAD1, GALNT6, GAS2, GBP6, GCFC2, GJB5, GOLM1, GPAT2, GPR183, GRAMD2B, GSDMB, GSTA1, GSTA5, HBA1, HBA2, HBB, HBD, HBG1, HBG2, HEPACAM2, HERC2, HMGCS2, HTR2B, IGLL5, IL3RA, INKA1, INPP4B, IQCK, IRF2BP2, IRF6, ITGBL1, JCHAIN, KANSL2, KBTBD4, KLF10, KLF5, KLHL41, KPNA7, KRT12, KRT17, KRT23, KRT40, KRT5, LAMC3, LGALS9B, LGALS9C, LGR5, LRP11, MAD1L1, MAPK12, MAPK6, MAPK8IP1, METTL27, MGAT4B, MLF1, MNS1, MSANTD4, MSMB, MUC13, MUC20, MUC4, MUC5AC, MYO1E, MZB1, NAALADL2, NAIP, NDUFAF7, NME5, NOB1, NOD2, NPEPPS, NPTX2, NUGGC, OR2A1, OR2A42, OSCP1, P2RY1, P2RY10, PAMR1, PAX9, PCP4L1, PDLIM4, PHLDB3, PIM2, PLD4, PLEKHG7, PODNL1, POU2AF1, PRELID3A, PRXL2B, PSCA, PTGES3, PTGS2, PTP4A3, RALGPS2, RARRES2, REM1, RFX2, RIMKLA, RIPOR3, RNF213, RPH3AL, RRAD, RUNX2, S100A2, S100P, SARAF, SAXO2, SELE, SERPINB13, SERPINB2, SERPINB5, SERPIND1, SERPINI2, SERTAD2, SHOC1, SIRAL2, SLC12A9, SLC16A9, SLC41A1, SLC44A4, SLC4A8, SLC5A4, SLFN13, SMAD3, SMG9, SMIM31, SMOC2, SOX15, SPDEF, SRF, SRI, STAB1, STAP1, STN1, SYTL2, SYTL3, TAGLN3, TARS3, TCEAL4, TECR, TENM4, TENT5C, TEX9, TFF3, TIAL1, TM4SF4, TMEM156, TMEM98, TMPRSS4, TNFRSF13B, TNNT3, TNS4, TP53I3, TP53INP2, TRIB1, TRIM29, TRIM52, TRMU, TSPAN1, TSPAN8, TSPYL1, TTL, TTLL10, TUBA1A, TXLNB, UBE3D, UBN1, UCP2, UGT1A7, UGT2A1, UGT2A2, UPK1B, USP2, VWA7, WEE1, WNT10A, YPEL5, ZBTB7C, ZFP36L1, ZNF132, ZNF208, ZNF792, ZSCAN20
Column: DataSheet_1.docx-1-Genes
Caption: compared with controls cores ( Table 2 , Figure 3C ) (GSEA data analysis, **Table E3**)  Click here for additional data file

Genes (286): AACS, AADAC, ABCB1, ABCB6, ADAM15, ADAMTS15, ADAMTS2, ADCYAP1, ADCYAP1R1, AJAP1, ALAS2, ALOX12, ANKRD28, AQP1, ARHGAP15, ARL4C, ARL5B, ATF3, ATL2, ATP13A3, ATP6V1B1, ATXN7, ATXN7L3, BAX, BBIP1, BCAT2, BCLAF1, BLID, BMP2, BTG2, C11orf96, C19orf25, C1QTNF7, C2CD4B, CALB2, CCDC14, CCDC32, CCDC66, CCL5, CCN1, CCN2, CCNT1, CCSER1, CD27, CD53, CD69, CD79A, CDAN1, CDC25B, CDKAL1, CENPO, CFD, CHFR, CHRNA1, CIMAP1C, CLCF1, CLN3, COL10A1, CORO1B, CRYL1, CTNS, CXCL3, CYGB, DAPL1, DBNDD1, DCAF16, DDIT4, DDX23, DDX3X, DEFA3, DNAJB4, DNASE1L3, DOCK4, DTYMK, DUSP1, DUSP2, DUSP26, DUSP5, DYRK3, EGF, EGR1, EGR2, EGR3, EIF1, ERRFI1, ESRRA, EXOSC1, EYA4, FCMR, FGGY, FLT4, FOXA2, FREM1, GADD45B, GADD45G, GAS2, GCFC2, GDF11, GJA1, GK3, GPR15, GPR183, H1-0, H3-3B, HBA1, HBA2, HBB, HBD, HBG1, HBG2, HDHD5, HGH1, HK3, HLA-G, HMGCS2, HTR2B, IDI1, IER3, IGLL5, IKBKG, IL2, IL6, IMPDH1, INPP4B, IP6K2, IRAK1, ITGBL1, ITLN1, JCHAIN, JMJD1C, JUNB, JUND, KCTD17, KEAP1, KIF15, KLF10, KLF11, KLF17, KLF5, KLHDC8B, KLRC1, LAMC3, LDHB, LDLR, LYL1, LYPLAL1, MAD1L1, MBNL1, MED12L, MGAT4B, MON1A, MTG2, MYC, NAALADL2, NAE1, NAIP, NFKBIZ, NHSL1, NLRP12, NNMT, NPIPA1, NPIPA7, NPIPA8, NPM3, NR4A3, NT5DC2, NTN4, NUGGC, OTUD1, P2RY1, PAMR1, PARD6B, PARP8, PDHX, PDXP, PEX13, PGAP6, PHETA2, PIM2, PLA2G2D, PLAAT4, POLI, POLR2H, PPM1F, PPP1R10, PPP1R15A, PPP1R15B, PRELID3A, PRXL2B, PTGS2, PTP4A1, PTP4A3, PTPN18, QNG1, QTRT2, RAB13, RANBP2, RARRES2, RASGEF1B, RASGRF2, RCC1, RELL2, REM1, RHBDD3, RIF1, RIPOR3, RNPEPL1, RORB, RPL10, RPL32, RPS27A, RPS6KA1, RUNX2, SDR42E1, SELE, SEMA3E, SERPIND1, SESTD1, SH3BP2, SIRAL2, SLC12A9, SLC19A2, SLC26A6, SLC27A3, SLC28A3, SLC41A1, SLC4A2, SLC4A3, SLC6A14, SMARCD3, SMG5, SMG9, SNCA, SNPH, SOCS2, SPECC1, SPIC, SRBD1, SREBF1, SRF, STAB1, STAM, STAP1, STEAP4, STN1, SURF6, SYNDIG1L, TAF7, TARS3, TCEA3, TCEAL3, TCEAL4, TELO2, TENT5C, TIMM22, TMEM255A, TMEM98, TMX4, TNFRSF13B, TOX4, TP53I3, TRAPPC2B, TRIB1, TRIL, TRIM52, TSC22D2, TSPAN14, TSPAN17, TTL, USP35, VASH1, VMA22, VMP1, WIPI1, YARS1, YPEL5, ZBTB10, ZNF140, ZNF208, ZNF253, ZNF451, ZNF581, ZNF597, ZNF707, ZRANB1, ZXDA
Column: DataSheet_1.docx-2-Genes
Caption: compared with controls cores ( Table 2 , Figure 3C ) (GSEA data analysis, **Table E3**)  Click here for additional data file

Paper: PMC10616299
